Paper: PMC12040534
Gene lists read by software from the paper's tables and supplementary files (Rummagene). Names were converted to human gene symbols, whatever the organism studied; row order is not kept.

Column: PCMR-38-0-s003.xlsx-Venn_TCGA_and_GSE78033-Shared_Genes
Genes (67): ACSL1 ACSS3 ADAM12 ADAM23 AHNAK2 ALCAM ANKRD30B ANO9 ANXA1 ARHGAP18 ARHGAP24 ARMC9 ASS1 ASTN2 B2M CADM1 CDH1 CHSY3 CITED1 CSPG4 DNAJC13 EEF1A2 ELFN1 FABP3 FERMT3 FLACC1 FRY GDF15 HACD1 HACD4 HEATR5A HTR2B IGFBP7 IQGAP1 ITGA6 ITGB8 ITPR2 KCND3 KIT MAN2A1 MYO5C MYOF NQO1 PCDHGA12 PGM1 PIK3C2A PLXNC1 PPM1K PRKCA PROS1 PRRX1 PTGER4 PTPRU RAB2A SEMA6D SGCD SIPA1L2 SLC16A6 SLC17A5 SNX25 SRD5A3 SULF2 SYNE2 TSPYL5 UCHL1 WARS1 WSB1
